Paper: PMC6796594
Gene lists read by software from the paper's tables and supplementary files (Rummagene). Names were converted to human gene symbols, whatever the organism studied; row order is not kept.

Column: mmc1.docx-0-Gene; mmc1.docx-0-Gene_1
Caption: Supplementary material
Genes (13): PGR, TGFBR2, PGRMC1, TGFBR1, PAQR8, SKA2, PAQR7, FKBP5, SMAD3, SERBP1, PAQR5, TGFB1, PGRMC2
